Paper: PMC12241094
Gene lists read by software from the paper's tables and supplementary files (Rummagene). Names were converted to human gene symbols, whatever the organism studied; row order is not kept.

Column: fphar-16-1636149.nxml-TABLE_1-Gene_name
Genes (5): GAPDH TP53 GPX4 ALOX15 SLC7A11
